Paper: PMC12819937 (part 1 of 2)
Source: Rummagene, which extracts columns of genes from supplementary tables. Genes are given as human symbols even where the study used another organism, and not in the table's order.

Column: 18_2025_6007_MOESM1_ESM.docx-3-Gene
Genes (30): ANXA1, CALML3, S100A9, KRT13, KRT3, BTG1, DEGS1, TXN, KRT4, KRT16, RHCG, IGFBP2, TXNIP, SPRR2A, KRT6B, FABP5, TMEM45A, S100A7, CSTA, APOE, PITX1, KRT6C, S100A8, DMKN, KRT6A, CSTB, GATA3, SPRR3, KRT10, HLA-B

Column: 18_2025_6007_MOESM2_ESM.xlsx-Skin_Oral-gene
Genes (160): KRTDAP, IGFBP3, A2M, RBP1, TXN, DLK1, GPM6B, TIMP3, HMGB2, HLA-DQA1, CSTB, TK1, SBSN, KRT16, SPRR2A, CD69, TMEM45A, MKI67, HLA-DRB1, PMEL, COL17A1, FGL2, MYL9, CENPF, CLDN1, ATP1B3, CNFN, AQP1, DSC2, KRT6B, HLA-DPA1, KRT19, RHCG, DSC3, DCT, KRT3, HLA-DRA, CCNB1, KRT17, VIM, H4C3, PLP1, CRNN, KRT2, DUT, MLANA, DEFB1, S100A4, IGFBP7, ACTA2, TYRP1, CCL4, KRT4, MGP, SPINK5, CCN1, TOP2A, COL3A1, COL1A2, NR2F2, KRT6C, TMSB4X, MYC, PTPRC, KRT10, SPRR2D, S100A7, CSTA, PECAM1, DMKN, GSN, SOCS3, LUM, POSTN, DSG1, TUBB, CALD1, GLTP, ADGRL3, LYZ, H2AZ1, CD52, KIT, MITF, TUBA1B, PTTG1, IER2, DCN, CST3, MAL, ZFP36L1, TAGLN, GATM, MT1X, CCL5, BCAM, SRGN, KRT14, CALML5, KRT5, HLA-DQB1, SPARCL1, KRT15, S100A8, GNG11, KRT1, APOC1, CXCL14, KLF2, DAPL1, LHX2, KRT13, DST, TPM2, MYF5, COL6A2, CCDC80, KRT76, CFD, ACKR1, SFRP1, HLA-DRB5, CCND1, S100A9, EGR1, FABP5, COL1A1, DSC1, PCLAF, CXCR4, ATF3, NFKBIA, ZG16B, CCL2, DIO2, SPRR2E, GATA3, CRCT1, MT2A, CD74, HLA-DPB1, NNMT, APOE, RAMP2, KRT6A, ASPM, FRZB, ITGA6, NFIB, IGFBP2, SPINK7, QPCT, FOS, HES1, NRARP, STMN1, SPRR3, UBE2C, CLU, IL32

Column: 18_2025_6007_MOESM2_ESM.xlsx-EC-gene
Genes (65): SELE, CPE, S100A4, ACKR1, SEMA3G, SOCS3, KDR, SPARC, JAG1, KRT15, CXCL12, COL4A1, DMKN, MGP, CLU, EFEMP1, FOXC1, TFF3, HEY1, MT-ND1, VWF, CXCL14, CCL21, APLNR, C2CD4B, PROX1, MT-ND3, ICAM1, EGR1, C7, LGALS7B, TSC22D1, MT1X, IGFBP3, INSR, PLVAP, DKK3, DEPP1, CYP1B1, PTGS2, NEBL, S100A2, NTS, NR2F1, ITIH5, ACKR3, COLEC12, FN1, HSPA1A, PRCP, KRT5, LY6D, TFPI, FABP4, JUNB, IRF1, LIFR, NFKBIA, KRT10, MMRN1, RFLNB, RGCC, KRT14, LYVE1, PLPP3

Column: 18_2025_6007_MOESM2_ESM.xlsx-FB-gene
Genes (85): IGFBP3, CENPW, TNC, COL15A1, SFRP2, SLC5A3, PLA2G2A, BMP7, PRG4, KRT14, S100A9, TCF7L2, PAPPA, PI16, MEOX2, COL18A1, TRPS1, TAGLN, S100A8, KRT10, IGFBP7, KRT15, C3, TIMP3, KRT1, FGFBP2, APOD, CCL19, PLCB4, TPM1, APCDD1, KRT5, COL6A5, SPON2, APOC1, EMID1, INHBA, POSTN, SELENOP, PTCH1, SLITRK6, PTGDS, THBS4, CFD, EDNRA, S100A2, PMEPA1, CCDC80, GPC3, ACKR3, MFAP5, EMB, TSPAN8, COMP, DIO2, F13A1, SPARCL1, COL23A1, COCH, IGFBP2, DMKN, COL1A1, MEIS2, OGN, COL17A1, IGF1, KRT13, MEF2C, CXCL12, CRABP1, GSN, DKK2, IGFBP5, COL11A1, SOX18, TFAP2A, CDKN2C, CFHR1, PCOLCE2, RGS22, APOE, PLPP5, DSP, SLPI, LSAMP

Column: 18_2025_6007_MOESM2_ESM.xlsx-PT_SM-gene
Genes (47): ECRG4, KRT1, PERP, DSP, ATF3, CD36, CXCL14, TGFBI, RERGL, COXFA4L2, POSTN, NET1, TM4SF1, HSPB1, DSTN, COL3A1, KRT5, MYH11, PLN, GADD45B, NRARP, ABCC9, S100A2, IGFBP5, CSRP1, KRT10, BTG2, IER5, SORBS2, LPL, PLPP3, RGS16, CCL21, MYO1B, KRT15, TNC, TPM2, ID2, CXCL12, JUN, ACTA2, CCL19, KRT14, BCAM, AQP3, SPARC, CCL2

Column: 18_2025_6007_MOESM2_ESM.xlsx-TC-gene
Genes (73): SELL, LTB, HPGD, LGALS3, CPA3, CD79A, CD27, KRT1, CCL5, IL13, LAIR2, PHLDA1, TYROBP, XCL1, KRT14, GZMA, CTSG, DERL3, CD40LG, JCHAIN, CXCL14, NKG7, GNLY, KRT5, IL7R, FGFBP2, SLFN12L, FOXP3, TPSAB1, RIPOR2, NCR3, CHMP1B, DST, KRT10, CTSW, IKZF1, IL22, TNF, MZB1, KRT15, KLRB1, KLRD1, GATA2, CTLA4, KLF2, MS4A2, CORO1B, PERP, NKTR, XCL2, PLIN2, CD8A, GZMH, CCL4, HPGDS, CCR7, LPAR6, GZMB, RGCC, DSP, TPSB2, TNFRSF18, SLFN5, TBC1D4, GZMK, TNFRSF9, FCER1G, LAYN, IFNG, RESF1, AREG, CCL4L2, TNFRSF4

Column: 18_2025_6007_MOESM2_ESM.xlsx-MYEL-gene
Genes (87): KRT5, DSG1, TUBB, QPRT, F13A1, SLC18A2, FCGBP, CXCL14, CLEC10A, IRF8, CFD, CLEC9A, IL1B, DNASE1L3, CCL3L3, IER3, CD1A, C1orf54, SELENOP, STMN1, INSIG1, CCL4, KRTDAP, STAB1, TACSTD2, CPNE3, MMP12, H4C3, PLEK2, SAMHD1, GPR183, MRC1, MARCKSL1, MKI67, WDFY4, COXFA4L3, C3, DSP, KRT15, KRT14, KRT17, IL7R, G0S2, CCL3, BIRC3, S100B, PERP, MNDA, LYZ, TYMS, DAB2, KRT10, CCL4L2, TOP2A, CCL22, SRGN, CD1B, CPVL, HMGB2, CADM1, TUBA1B, DMKN, LGALS7B, SPINK5, ACP5, FSCN1, CD207, LGALS2, FCGR3A, SPP1, CCL17, TMSB10, LGMN, CXCR4, CD52, FOLR2, CST7, KRT1, RNASE1, CKS1B, BCL2A1, LYVE1, TIMP3, HLA-DQB2, CCL20, CENPF, S100A9

Column: 18_2025_6007_MOESM2_ESM.xlsx-ME-gene
Genes (53): S100A6, KRT1, PERP, ZNF708, IFI27, NR4A1, RPL5, INTS6, KRT15, PHACTR1, ECM1, EMP3, MGP, SPRR3, CNN3, FOSB, TYRP1, LGALS7B, CRABP1, CRYM, KRT5, CHL1, KRT14, STAT3, NTRK2, S100A4, LY6D, ID2, RBM39, KRT13, TMSB4X, FRZB, ANXA1, RPL9, EMP1, DNAJB1, NHSL1, PMEL, ITM2A, S100A7, CXCL14, DSP, NR4A2, DDIT4, MFSD12, NABP1, KRT10, MYC, JUN, SOX4, S100B, HSPA1A, ATF3

Column: 18_2025_6007_MOESM2_ESM.xlsx-VHF-gene
Genes (68): HSPA1B, MT-ND3, SFRP1, FST, KRT5, RPS26, CUX1, MT-ND2, JUNB, DSP, KRT6B, DST, DSG1, IGFBP5, LGALS7B, SOX4, MT-ND4, FOS, RORB, KRT19, TIMP3, APOE, ATF3, BMP5, EPCAM, PLCB1, SPINK5, SEMA3E, PKP1, DAPL1, FTL, ZFP36, SYNE2, LGR5, CALML3, RPS12, SLC8A1, HSPA1A, OBSCN, IER2, KRT17, AQP3, PIK3R1, EGR1, COL7A1, S100A6, MAP1B, IGFBP7, MT-ATP8, LGALS1, CYP1B1, RPSA, GOLIM4, RPS5, MT-ND1, IGFBP2, RPL13, ABI3BP, VIM, RRBP1, CALML5, EDNRA, FOSB, WIF1, PTHLH, GJB6, DDX17, JUN

Column: 18_2025_6007_MOESM4_ESM.xlsx-Skin-gene_a
Genes (556): SLITRK5, KISS1, LPAR3, AGRP, EDN1, NRTN, PDCD1LG2, DHH, HLA-C, NODAL, CCL14, COL19A1, COL6A5, EFNB2, WNT7B, NRG4, CXCL5, LRRTM1, CCL7, CD99, TGFA, IL7, SEMA3F, GJA1, BAG6, PECAM1, CD274, IGFL2, WNT9A, ESAM, PTN, CCL19, PNOC, MDK, IL36G, PENK, EFNA1, CCL3, TULP1, FGF9, LAMA3, TNFSF11, PTPRS, NRXN3, NSMF, COL18A1, NTS, EFNA4, WNT1, IL1B, FASLG, CD93, ALB, VEGFC, JAM3, WNT3A, CTSG, THBS1, COL28A1, EREG, CCL2, WNT16, COL26A1, COL1A2, SLITRK6, HLA-E, IL33, CCL15, TNFSF8, CNTF, PSAP, CCL28, NTN1, IGF1, CDH7, RELN, CCL13, TNF, IL4, IAPP, CCL5, INSL3, FGF2, EFNB1, PLA2G2A, IL25, SDC1, COL8A2, BMP8A, CADM3, APELA, PPIA, COL6A2, NCAM1, LTA, PROK2, PI16, CCL8, GDF11, EFNA5, CCL4, DAG1, COL4A6, DSC1, ANXA1, TNFSF15, WNT2, PVR, FGF5, APP, DLK1, IGF2, CXCL16, GAST, APLN, TNC, SEMA5A, FLRT1, TNFSF4, SELPLG, BTLA, FGF23, VCAM1, SFTPD, CD86, INS, WNT5B, DLL3, BMP6, IL1RAP, IGFBP3, COL21A1, CORT, VTN, SHH, IL17F, LRRTM2, CCL17, RAET1L, IGFL3, NECTIN2, TENM2, C1QL3, FGF1, LTB, APOA1, CXCL2, NMU, F10, CXCL10, BMP7, SEMA4A, MPZL1, NPPA, RSPO4, FGF10, IL15, VEGFD, SIGLEC15, NLGN4X, FLRT3, TAFA1, CXCL3, CXCL9, NLGN2, ANGPT4, UCN2, IL38, COL22A1, CD248, COL5A3, ENTPD1, IL22, GRP, GAS6, RAET1G, ULBP2, IFNB1, PYY, IFNE, TNFSF10, PODXL, SEMA6D, IFNG, IL1RN, GDF5, CDH3, HGF, LHB, JAM2, VEGFA, IFNK, TSLP, HEBP1, PTPRD, MSTN, GDNF, COL4A3, DSC2, QRFP, CLCF1, PROC, L1CAM, CCL25, PGF, LEFTY1, LIF, BMP5, ICAM3, MMP2, COL6A6, CCL16, GPR15LG, CD177, ICOSLG, PRNP, NECTIN3, MICB, CSF2, IFNL3, CSF3, GNRH1, EFNB3, IL17C, APOB, LCN2, COL2A1, BMP10, RLN2, TNFSF14, WNT4, WNT11, VIP, PTHLH, CDH2, GP1BA, JAG2, COL11A2, LPAR1, NLGN3, CXCL1, FBN1, CXCL8, INHBE, IL19, ASIP, MADCAM1, SLITRK2, NGF, BMP4, THBS2, CD1D, IL24, WNT5A, CCL3L1, CD200, CSF1, IL5, C4A, FGF4, LRRTM3, OMD, GALP, NRG2, DKK2, PDGFD, TNFSF13B, WNT8B, IL11, OSM, CDH6, TENM4, APLP2, CCL22, COL9A3, CD226, POMC, BMP2, HLA-B, ADCYAP1, C5, SEMA6A, TNFSF9, RSPO3, PDYN, PPBP, KLRB1, CD48, CD276, NDP, CX3CL1, BTC, FTL, CDH1, RNASET2, FGF8, PDGFC, ADM2, TAFA5, APOE, HFE, THPO, RSPO2, AGT, EFNA3, LAIR1, BST2, NECTIN1, INHBC, SEMA3A, IL10, DSG2, RAET1E, CD160, RLN3, COL6A1, NPFF, CD320, COL5A2, HCRT, NCR3LG1, SEMA3C, WNT10A, AREG, TGFB2, CCL24, RSPO1, TGFB3, COL12A1, JAG1, RBP4, HBEGF, FTH1, F2, CNTN1, CD24, FGF17, IL20, COL4A5, IFNA5, CD44, TAFA4, SEMA4G, LRFN5, SOSTDC1, PDGFA, CD80, SLITRK3, CCL27, CEACAM5, LEP, WNT7A, COL16A1, CD47, IL36B, CD40LG, TAC1, PLAU, IL13, CD96, CCL21, ICAM1, CRTAM, NELL2, WNT2B, IL34, TENM1, LRRC4C, TNFSF13, COL4A1, COL27A1, IL18, C1QL4, TNFSF18, LGALS3, EGF, C1QL1, CLSTN2, IGFL1, NPY, NLGN1, WNT6, SEMA7A, CHL1, REN, NLGN4Y, UCN, CEACAM8, PPY, WNT3, LRPAP1, UTS2B, VEGFB, ALCAM, GAL, NRXN2, KITLG, C3, ANGPT1, ERVH48-1, CCL26, CSPG4, CCL23, CD58, FGF7, PROK1, CD52, SEMA4D, HLA-A, NRXN1, FGF19, GJC1, COL4A4, DLL1, TAX1BP3, NTF4, CLU, IL21, F11R, PLG, ULBP3, DLL4, C1QL2, LAMA2, RTN4R, PODXL2, CEACAM1, AMH, CCL18, FGFR4, LAMC1, EDN3, SELE, GDF10, COL3A1, COL7A1, TENM3, CCL11, GJA5, HLA-F, ADM, ULBP1, CADM1, COL4A2, PLAUR, CD70, THY1, IL6, INHA, IL1A, SCT, LEFTY2, UNC5A, XCL2, SLITRK4, EFNA2, CEACAM6, OXT, IL2, RARRES2, EDN2, CCK, IL36RN, COL15A1, COL17A1, CRLF2, FLT3LG, LRRTM4, CXCL13, NMB, CD55, NRG3, GDF6, LRFN4, NRG1, FCER2, TGM2, IFNL1, TF, RLN1, NTF3, FGF20, ANGPT2, GNRH2, DKK1, LGALS9, CLSTN3, INSL5, COL24A1, COL14A1, SLIT2, GHRL, ICAM4, NTN4, CCL20, BDNF, LRRC4B, XCL1, TNFSF12, COL20A1, GDF3, CCL1, GDF9, CLEC2B, NXNL1, GJA3, EPO, VWF, CALCA, SLIT1, ICAM2, TGFB1, CD34, PDGFB, UCN3, CXCL14, SEMA4C, COL6A3, COL9A1, CDH5, COL13A1, CLSTN1, SDC2, WNT9B, SEMA3E, COL8A1, COL10A1, COL11A1, FGF22, MST1, LCK, CXCL6, ARTN, SPP1, PMCH, SPN, CLEC2A, COL9A2, PTPRC, DSG1, EPGN, FLRT2, COL1A1, FN1, COL5A1, IL26, LPAR2, TAC3, HLA-G, CXCL11, GDF7, CXCL12, UTS2, IL37, AGRN, IHH

Column: 18_2025_6007_MOESM4_ESM.xlsx-Skin-gene_b
Genes (445): CCR8, GJA1, CCR1, FGFR3, KIR3DL2, PVR, F2RL2, TYROBP, FLT4, TEK, CNR1, IL1RAPL1, MC5R, TNFRSF11A, LGR4, TNFRSF10D, LRP8, THRA, GHSR, CD46, FGFR1, ADRB3, NRXN1, CCR2, ITGAL, MST1R, SSTR2, MTNR1A, GRIA4, FLT3, PLAUR, ACKR4, ADGRG1, GALR2, GRM4, ATP6AP2, CD72, CMKLR2, GPR75, MERTK, EPHB2, IL6R, STRA6, NRP1, ADGRB1, TNFRSF10B, ADORA2A, OPRK1, NTSR1, GPR37, CXCR4, MCHR2, NOTCH4, SLC22A17, HTR1D, ADGRA2, IGF1R, PDCD1, THRB, CHRM4, CLEC2D, SIRPA, LILRA4, PPARD, OXTR, F2R, SELP, TNFRSF4, TNFRSF10C, CD38, AGRN, P4HB, CCR9, PTGER4, FPR1, EDNRB, LTB4R2, NECTIN1, TNFRSF21, NRXN3, OPRD1, AVPR1B, GRID2, ACKR1, DSC1, SUSD2, GJA3, ESR1, NGFR, VLDLR, SORT1, DSCAM, DSG2, EPHA5, TMEM219, CDH7, C5AR2, GRM3, ACVR2A, GPR143, CDH5, PLXNB2, GPER1, GNRHR, CRHR2, UNC5D, CRIPTO, TIGIT, APOBR, PPARG, VIPR2, HTR2C, ADRA2A, HCRTR2, GRM2, FRZB, RAMP3, LTBR, ADRA2B, HRH4, UNC5B, ROBO2, CXCR2, PROKR1, INSR, SLC1A5, IGFLR1, CD74, CCRL2, ERBB2, ACKR2, AVPR1A, TBXA2R, C3AR1, TNFRSF25, NR1H3, CNR2, KIR3DL1, CLEC4M, EPOR, CCR3, CRHR1, NPY5R, PTPRC, TNFRSF11B, KLRF1, GPR17, CXCR5, CX3CR1, IL1RAP, GHRHR, CD40, SFRP4, GABBR2, CDH3, KIR2DL1, PECAM1, HTR6, VIPR1, WIF1, ADGRB2, ABCA1, CYSLTR2, CCKAR, TREML2, ADORA2B, NPY1R, CD80, C5AR1, ADGRL2, UNC5C, HTR1F, THBD, BSG, XCR1, PGR, GALR1, RORC, HRH2, OPRM1, ESR2, TNFRSF1A, MC1R, HRH1, SIRPG, CADM4, NR1H2, RXFP2, ADORA1, PDGFRA, FLT1, PTPRZ1, MET, GRIA1, SSTR4, JAM3, CEACAM6, CD209, AR, CHRM2, NECTIN3, AXL, NRXN2, MCAM, VDR, CHRM3, ADRA2C, NTRK2, QRFPR, NPR1, FGFR2, PTGFR, KDR, FPR3, CEACAM1, GRM8, PTPRD, NPFFR1, CD8A, SSTR1, TFR2, CD226, LEPR, PLXNB3, DSC3, GRPR, EPHA4, ADGRG6, VSIR, SSTR5, PRLHR, TNFRSF18, ACVR2B, OXER1, TNFRSF14, GRIK3, ICOS, PLXNC1, MCHR1, HTR4, TACR2, TLR8, KLRF2, NTSR2, PLXNA4, NMUR1, CD22, PTH2R, IL6ST, HTR1B, IFNGR1, ADRB1, CELSR3, FCER2, TNFRSF1B, CD2, HTR7, CXCR3, HTR1E, NECTIN2, NR1I2, CCR4, ADORA3, NTRK1, CD44, FGFR4, SPN, ERBB3, KIT, SELE, F2RL3, EPHA1, TYRO3, TACR1, NR3C2, CD200R1, EPHB4, GJC1, SCARA5, LRP5, FAS, GRIA3, ADGRE2, JAML, MPZL1, CD1D, APLNR, L1CAM, TNFRSF13B, LGR6, ESAM, EPB41L1, EPHB6, SFRP2, SELL, CD36, CMKLR1, CHRNA1, PTGER2, EPHA7, PROKR2, KLRC1, PLXND1, HRH3, CCR10, ALK, NOTCH3, S1PR2, ADRB2, ROR2, NCR3, GLG1, CSF3R, KISS1R, TFRC, CXCR1, GRM5, HAVCR2, CEACAM8, PTGDR2, GPR15, PDGFRB, MC2R, ROBO3, ACKR3, OLR1, CADM3, BMPR1A, GRIK2, LHCGR, DSC2, EDNRA, EPHA2, LGR5, DCC, CXCR6, ADGRE5, CR2, DPP4, CD244, PTPRS, AGTR1, CHRM5, IGF2R, GRM6, CALCR, SIGLEC10, PIGR, MPL, CTLA4, SCTR, KLRK1, DAG1, SORL1, PTGIR, CCR5, PPARA, RORA, UNC5A, ADRA1A, TNFRSF17, CCR6, TNFRSF8, ADCYAP1R1, NECTIN4, LILRB4, PTGER3, NOTCH1, ERBB4, RXFP4, NMBR, CCR7, EPHB1, TNFRSF13C, ADRA1D, IL13RA2, NRCAM, TGFBR3, RORB, CHRNA7, KLRG1, NPY2R, NOTCH2, CD28, ADGRL1, PTGER1, GRM1, ROBO1, LILRB2, AVPR2, GRIA2, ADRA1B, GABBR1, ADGRB3, KLRC2, GALR3, EPHA3, PROCR, VASN, TNFRSF12A, CDH2, RXFP1, EGFR, GJA5, OPRL1, SFRP5, CADM1, CSF1R, EPHB3, GPR55, CD6, CHL1, GRIK1, CDH6, LRP6, PILRA, TNFRSF10A, ADGRL3, GPR37L1, HHIP, CD27, GRM7, CCKBR, PTH1R, TNFRSF9, CHRM1, MRC1, HTR2B, SIGLEC1, PTPRF, PLXNB1, GPR39, EPHA8, NPFFR2, LTB4R, UTS2R, PTGDR, HTR2A, ROR1, SFRP1, NTRK3, NRP2, CD96, CYSLTR1, CER1

Column: 18_2025_6007_MOESM4_ESM.xlsx-Oral-gene_a
Genes (547): CCL7, IGFL1, IL15, ICAM4, PROK1, NRXN1, WNT9A, ANGPT4, NRG3, UCN, HGF, CXCL11, LRFN5, SLITRK1, C1QL2, SLITRK5, ULBP2, RLN1, THBS2, REN, COL6A1, FLRT2, PDGFA, UCN2, WNT4, COL28A1, PDGFD, CD177, IL6, CDH6, NRG2, SLIT1, ENTPD1, CD86, UTS2, PPY, CXCL2, IL25, TNFSF14, NSMF, LRRTM1, IL7, F11R, WNT7B, LRRTM3, HEBP1, ICAM3, TF, GJA5, CXCL3, GJA3, INHBC, IL5, COL15A1, WNT8A, ALCAM, GNRH1, CHL1, CEACAM8, CEACAM6, APELA, ICAM2, OMD, EDN3, WNT9B, NPPA, NODAL, OXT, FGF17, CCL15, BMP8A, FGF20, IGF1, DKK2, SPN, IGF2, CCL8, BMP7, PTPRS, TAC1, COL18A1, CDH1, BMP10, NLGN2, PODXL2, CRTAM, GPR15LG, COL6A6, C1QL4, FLRT1, C5, ANXA1, NTF4, LRRC4C, ESAM, SEMA3C, DKK1, JAM2, ANGPT1, LRRC4B, GDF7, CD248, IL37, DLK1, CXCL1, CCL26, CLSTN2, GJC1, FGF7, LIF, F10, LPAR3, CCL19, RLN2, BAG6, APP, THPO, SDC1, NDP, FGF19, MMP2, DLL1, FGF1, IAPP, LRRTM2, FGF8, PTN, SEMA4G, COL4A3, LRPAP1, TNFSF12, KISS1, CNTF, NTN1, IL21, CXCL10, SCT, XCL2, PROC, DLL3, IL34, ULBP1, PLG, ADM, WNT3A, CCL22, VEGFB, CSPG4, RELN, RSPO2, WNT16, CD40LG, IL19, IFNA5, GDNF, IGFBP3, IL1A, TSLP, TNFSF11, TNFSF9, AREG, SFTPD, CCL23, CD276, SELE, CDH5, CD320, NMU, HLA-B, LRRTM4, SPP1, LGALS9, NCAM1, LAMC1, RBP4, TGFA, EFNA3, CDH2, FGL1, FGFR4, COL5A2, IL1RAP, COL4A6, COL2A1, CCL25, RNASET2, RAET1L, COL6A3, IL1RN, SLIT2, TNFSF13, SDC2, AGRP, QRFP, GAL, TENM2, CCL4, SHH, SEMA4C, RTN4R, TGFB3, THY1, VEGFD, INHBE, ARTN, APLN, AGRN, COL10A1, IL17C, NMB, TGFB1, CCK, INHA, SEMA6A, CD58, COL16A1, CCL28, RAET1E, COL4A5, NRXN3, CEACAM5, KITLG, WNT5B, PSPN, SIGLEC15, PDGFB, CD44, JAG2, PSAP, NRG1, LRFN4, F2, MADCAM1, GJA1, GHRL, PTPRC, COL4A2, DSC2, NTS, PECAM1, CTSG, TAFA5, LTA, IL10, TGM2, CXCL6, CXCL14, CLEC2A, IHH, SEMA3A, GDF6, TNFSF13B, NTF3, SEMA6D, PTPRD, NLGN4X, BST2, NRXN2, ADIPOQ, IL26, CXCL16, COL14A1, PDGFC, CXCL12, HBEGF, CD55, LEFTY1, AGT, COL1A2, DAG1, GAS6, CLSTN1, LEFTY2, GDF11, DSG1, KLRB1, CD47, TENM1, CORT, COL27A1, EFNA4, HLA-A, TGFB2, COL11A2, TNFSF18, GRP, IL17F, PMCH, MDK, DSC1, EFNB3, COL19A1, C1QL3, CD1D, VIP, CCL5, BDNF, MSTN, LHB, C3, WNT11, SLITRK3, IGFL3, PPIA, NXNL1, COL8A1, SEMA7A, COL3A1, BMP2, AMH, NECTIN3, ANGPT2, PGF, GDF9, IL36A, EFNA2, SEMA3F, IL11, COL13A1, RAET1G, APLP2, IL22, UTS2B, ASIP, ADM2, FTL, IGFL2, FN1, COL5A3, CD274, NRTN, MST1, COL17A1, FBN1, APOB, VEGFC, PRNP, NECTIN2, CD80, FGF22, EGF, ULBP3, BTC, LCK, EDN2, HLA-F, COL12A1, SLITRK4, CLCF1, EFNB2, FGF9, CSF3, CLSTN3, CX3CL1, CLU, CXCL9, CCL16, HCRT, CXCL13, L1CAM, BMP6, CRLF2, LAMA3, IL36RN, NCR3LG1, CD160, COL7A1, LCN2, BMP4, PTHLH, THBS1, C1QL1, HLA-C, NLGN4Y, CD24, NELL2, IFNL1, CCL27, IL36G, CCL20, GDF10, FLRT3, CALCA, SEMA5A, BMP5, IFNK, CD70, NRG4, EDN1, COL6A5, PVR, JAG1, TAC3, FGF10, CCL21, LPAR2, CCL14, EPO, IL4, LPAR1, SEMA3E, COL6A2, CCL3L1, PENK, GDF3, ALB, TNFSF8, JAM3, RSPO4, CD200, MPZL1, CCL1, WNT3, TNFSF10, OSM, WNT2, WNT7A, BTLA, GP1BA, FGF2, CD99, CD34, ADCYAP1, RARRES2, ICAM1, GAST, CADM3, HFE, TAFA4, CSF2, DHH, RSPO1, PDCD1LG2, FGF23, TAFA1, TAX1BP3, LAIR1, CD52, CCL3, APOE, EPGN, COL11A1, COL4A1, WNT1, TNFSF4, FTH1, PLAU, WNT6, COL22A1, CSF1, FLT3LG, NGF, XCL1, WNT2B, PNOC, IL38, IL33, IFNG, APOA1, WNT10A, COL21A1, FCER2, CCL2, RSPO3, WNT5A, IL2, DLL4, DSG2, CALCB, IL1B, TNC, PROK2, IL18, SOSTDC1, COL4A4, CDH3, CCL11, EFNB1, COL9A1, TNFSF15, TNF, CD96, COL24A1, IFNE, SEMA4A, PPBP, FASLG, COL8A2, IL13, TENM3, HLA-G, COL9A2, TULP1, VWF, CADM1, COL26A1, LGALS3, PLAUR, NLGN3, CCL18, CLEC2B, EFNA5, CXCL5, NLGN1, CEACAM1, VCAM1, CD226, TENM4, CNTN1, IL20, UNC5A, CD48, SELPLG, LAMA2, VEGFA, PLA2G2A, VTN, CDH7, LEP, MICB, POMC, PODXL, PI16, CCL17, LTB, EREG, GDF5, CCL24, COL1A1, SEMA4D, CXCL8, HLA-E, COL5A1, CD93, EFNA1, ERVH48-1, NPFF, IL36B, IL24, NPY, SLITRK2, CCL13, COL9A3, NTN4, NECTIN1, SLITRK6, ICOSLG

Column: 18_2025_6007_MOESM4_ESM.xlsx-Oral-gene_b
Genes (433): CD226, NMUR1, ADRA1A, CDH6, CD200R1, ALK, KDR, DSC2, GRM2, CSF3R, SSTR2, ADORA2B, NECTIN3, AGTR2, FGFR1, SIRPA, CD209, GPR143, STRA6, GJC1, GJA5, CADM3, VSIR, EPHA7, PTPRD, GPR39, ROR1, TNFRSF13B, TNFRSF1A, CYSLTR1, CCR4, MET, SSTR5, SFRP1, GRM5, SELL, IL13RA2, ADRB3, AR, CCR2, ADRA2C, CSF1R, CCR1, LAG3, BMPR1A, GJA1, TNFRSF18, VDR, VIPR2, PTGER1, EPB41L1, UNC5C, GRM3, ACVR2A, CD6, CD27, KIR3DL1, TACR2, AVPR2, ADGRL2, CXCR3, NECTIN1, NR1I2, PLAUR, CLEC2D, KLRF2, CMKLR2, NR1H2, PTGFR, PLXNA4, ADCYAP1R1, OPRK1, CD22, PLXNB1, DPP4, PTH1R, P4HB, OLR1, CCKBR, CD38, PIGR, SSTR4, SIRPG, PPARA, CADM4, C5AR2, DSCAM, NTRK1, IL1RAP, NPY2R, AGRN, NPFFR2, ACKR1, EPHA2, GPR55, OPRD1, CCR6, ADGRG1, IL6R, RORB, QRFPR, ADGRE5, OPRL1, ADRA2A, GRIA2, NR1H3, CEACAM8, OPRM1, MCHR2, ERBB2, TNFRSF13C, FGFR3, FGFR2, NMUR2, NPY1R, ADGRB2, CADM1, LEPR, HRH3, ACVR2B, EPHA3, FPR1, ATP6AP2, ADGRA2, SFRP2, GRIK2, CNR2, ABCA1, EPHB3, NRP2, HRH1, ROBO2, CEACAM6, NOTCH1, TNFRSF21, CALCR, CD40, DAG1, CHL1, CLEC4M, EGFR, PTGIR, RORC, NMBR, L1CAM, NR1H4, GABBR2, HTR1F, OXER1, ADORA3, FAS, ADORA1, IGF2R, BSG, TNFRSF11A, CEACAM1, NRXN1, ERBB3, NR3C2, TREML2, ACKR2, CCR8, LILRB4, HTR2A, AVPR1A, THBD, AXL, APLNR, NRP1, IGF1R, CXCR4, F2R, TFR2, CNR1, UNC5B, GRIK1, ADRA1B, TYROBP, LILRA4, RXFP1, CDH3, FLT4, HTR6, TNFRSF17, KIR2DL1, GPER1, GLG1, ADGRB1, UTS2R, PTGDR2, PLXNB2, PECAM1, MC1R, GJA3, GRM7, ADRB1, FPR3, LHCGR, ACKR3, TEK, FRZB, GALR1, CXCR6, PPARG, ESAM, HTR2B, FLT1, HTR3A, GHSR, TNFRSF10C, CDH5, CXCR1, TNFRSF4, NTSR1, HAVCR2, CD244, HTR3C, VIPR1, CD36, GPR17, EPHA4, MCAM, KLRF1, ADGRL3, CRHR2, GPR75, ITGAL, NPY5R, KISS1R, TBXA2R, PILRA, MRC1, PLXNC1, NOTCH4, PDGFRA, NECTIN2, SCTR, KIR3DL2, NECTIN4, GRM6, HRH2, SLC1A5, CD2, DRD5, TYRO3, ADORA2A, ADRA2B, HTR4, RORA, MPZL1, HRH4, F2RL3, LRP5, SELP, TGFBR3, EPHA5, JAML, DCC, PTPRF, ESR2, PTPRS, CD96, TIGIT, HHIP, FCER2, ROBO3, SUSD2, TLR8, ADGRB3, ADRA1D, PVR, AGTR1, CD28, TNFRSF9, GPR37L1, ESR1, UNC5A, MPL, SIGLEC10, SFRP5, DRD4, LILRB2, TNFRSF11B, CDH2, CD72, HTR7, GRIA3, PDCD1, NPFFR1, EPHB6, HTR1B, S1PR2, NTSR2, TNFRSF10A, EPOR, MERTK, GPR37, PTGER3, IFNGR1, ROBO1, CYSLTR2, PTPRZ1, NOTCH3, EPHB4, GRM8, PPARD, PTGDR, PTGER2, GABBR1, CCR10, PLXNB3, CCR3, GNRHR, ADGRE2, ICOS, PLXND1, NRXN2, NRCAM, JAM3, GRID2, LTB4R, GPR15, HTR3B, SSTR1, TNFRSF10B, TNFRSF1B, SLC22A17, CXCR5, CD74, CTLA4, NTRK3, THRA, ACKR4, TACR1, NGFR, PTH2R, GALR2, LTB4R2, PROKR1, TMEM219, SCARA5, IGFLR1, LGR4, LTBR, CD46, CCR7, ADRB2, NPR1, TNFRSF14, DSG2, GRPR, MST1R, THRB, GRM4, DRD1, APOBR, TACR3, GALR3, ADGRG6, VASN, PDGFRB, CELSR3, LGR6, VLDLR, IL6ST, XCR1, CCRL2, SPN, FGFR4, PRLHR, HTR1D, CXCR2, SORT1, PTPRC, HCRTR2, LRP8, SELE, KLRK1, RAMP3, ROR2, NOTCH2, EDNRA, LRP6, MC5R, PROKR2, TNFRSF8, CDH7, GRIA4, OXTR, FLT3, C5AR1, CD1D, EPHB1, SFRP4, NTRK2, TNFRSF25, PROCR, SORL1, NRXN3, F2RL2, KIT, KLRG1, DRD2, EPHA1, IL1RAPL1, CRIPTO, TNFRSF10D, EPHB2, CD80, TNFRSF12A, CD44, NCR3, PGR, C3AR1, ADGRL1, DSC1, CMKLR1, EDNRB, CD8A, DSC3, CX3CR1, LGR5, UNC5D, GRIA1, WIF1, CCR5, MCHR1, SIGLEC1, TFRC, KLRC2, PTGER4, ERBB4, KLRC1
